Paper: PMC2730542
Gene lists read by software from the paper's tables and supplementary files (Rummagene). Names were converted to human gene symbols, whatever the organism studied; row order is not kept.

Column: v1.xml-Table_12-Unnamed_0
Genes (10): LCAT ABCA1 LIPC CETP CLPTM1 GRIN3A LIPG LPL GALNT2 APOB
